Paper: PMC4695139
Gene lists read by software from the paper's tables and supplementary files (Rummagene). Names were converted to human gene symbols, whatever the organism studied; row order is not kept.

Column: oncotarget-06-23594.nxml--Biomolecules_in_Group
Caption: NCI-Nature Curated pathways obtained by Pathway Interaction Database analysis of up-regulated genesLAMBS, SFNSFN, SPHK1LAMBSSPHK1SFNPTP4A3ADAMS8KRT19PKM
Genes (5): KRT19 PKM PTP4A3 SFN SPHK1
